Paper: PMC12847875
Gene lists read by software from the paper's tables and supplementary files (Rummagene). Names were converted to human gene symbols, whatever the organism studied; row order is not kept.

Column: 41598_2025_Article_34620.nxml-Table_2-Gene
Genes (15): HNF1A HSPB9 CALB1 GNAI3 HSPD1 LIMD1 HCLS1 CHST14 PLEKHA2 FADS6 TACC1 UNC119B SEPTIN6 SGK2 CD3E

Column: 41598_2025_Article_34620.nxml-Table_3-Gene
Genes (20): SCAP DUSP16 SIMC1 GPCPD1 IRS2 NECAB2 FDPS ARRDC2 PRPSAP2 PLPP7 STC2 NFKBIA RBP2 SRP14 NFE2L2 EMC8 SPTBN5 GALE MTSS1 ACCS

Column: 41598_2025_34620_MOESM2_ESM.xls-down-regulation_genes-symbol
Genes (16): GPR179 HRG ITIH3 FBXO16 SOX11 LIPC ACVR2B RPL3L KCNIP4 ORM1 GDF2 STAB2 HSPB9 CALB1 FGG AHSG

Column: 41598_2025_34620_MOESM2_ESM.xls-up-regulated_genes-symbol
Genes (14): NTSR1 KRT24 TNFRSF13C NIPAL4 TPPP2 KBTBD12 RAG2 HAO2 EPHA4 CYP17A1 LRFN5 SLC25A48 ELOVL2 GPNMB

Column: 41598_2025_34620_MOESM3_ESM.xls-down-regulted_gene-symbol
Genes (40): NPY CLCN1 CYP7A1 CHRM5 IAPP SACK1F SMYD1 ATOH7 MMP27 TMC2 SPTBN5 ANKRD22 PPIL6 SCN2A NOXO1 MEIG1 SEZ6L EFCAB11 WDR86 BHLHA15 CTSE ACSL6 CAVIN4 GPNMB MLIP HEBP1 S100B FMOD RGS16 NGB OSR2 CNMD ZFP2 NSUN7 HSPB9 CPNE7 CYP24A1 PTPRO MMP1 BARX1

Column: 41598_2025_34620_MOESM3_ESM.xls-up-regulated_genes-symbol
Genes (54): MEP1A CPZ PLA2G4F IGSF3 GREM2 GPC5 SLC6A19 HELZ2 NRIP2 HMX2 SACK1C WEE2 TAGLN3 LMO1 SCUBE3 CALB1 PCDH8 HEPACAM2 GPR25 AQP5 SCN3B EGR1 RGS13 AQP4 DCLK1 STC2 ANKFN1 FGF9 RSAD2 GAB2 SLC9A3 CARF H1-8 SLC4A7 NRG1 CAPN8 FEV HEPHL1 TANC2 MLNR PRUNE2 SI IRS2 MME KCTD4 VAMP2 C2CD4C CDX1 RBP2 STMN2 THEMIS PCSK1 TRIM71 INAVA
